Paper: PMC8000878
Gene lists read by software from the paper's tables and supplementary files (Rummagene). Names were converted to human gene symbols, whatever the organism studied; row order is not kept.

Column: nanomaterials-11-00691.nxml--Gene_NX
Genes (8): JAK2, SP1, IGF1, ATM, IGF2, FLT1, ZEB1, XRCC1
